Paper: PMC11049449
Gene lists read by software from the paper's tables and supplementary files (Rummagene). Names were converted to human gene symbols, whatever the organism studied; row order is not kept.

Column: children-11-00399.nxml-Table_1-Symbol
Genes (5): BCL3, EDN1, MTHFR, RARA, TGFA

Column: children-11-00399.nxml-Table_2-Symbol
Genes (5): MITF, NECTIN1, PTCH1, SLC26A2, TP63
